Paper: PMC9682173
Gene lists read by software from the paper's tables and supplementary files (Rummagene). Names were converted to human gene symbols, whatever the organism studied; row order is not kept.

Column: fimmu-13-994790.pdf-2-Transcription_factor; fimmu-13-994790.nxml--Transcription_factor
Caption: . These interactions were generated by DAVID protein-protein interaction analysis and are listed in **Table 2**  Transcription factors interacting with the regulated proteinsTGIFCDPCR1MRF2HNF3BGRHSF2EVI1GATAIRF1STATOCTLMO2COMFOXJ2MEIS1BHOXA9MEF2SRYHOXA3FREAC2GATA1
Genes (12): IRF1, FOXF2, SOAT1, HOXA3, HSF2, PLXNA2, ARID5B, FOXA2, MECOM, FOXJ2, SRY, GATA1
